Paper: PMC8371051
Source: Rummagene, which extracts columns of genes from supplementary tables. Genes are given as human symbols even where the study used another organism, and not in the table's order.

Column: 41598_2021_Article_96274.nxml--Gene
Caption: survival-related genes (P < 0.05) were identified by univariate Cox regression analysis in the GSE5**3**  Multivariate Cox regression analysis of the 7-gene signatureIL18PLAUANO1SLCO1B3CST1NELL2MAGEA11
Genes (7): SLCO1B3, MAGEA11, IL18, NELL2, CST1, ANO1, PLAU
